Source: Rummagene, which extracts columns of genes from supplementary tables. Genes are given as human symbols even where the study used another organism, and not in the table's order.

Genes (11): XRCC2, BRCA2, EGR1, RAD51, UBC, SPRY2, BRCA1, RAD21, DUSP4, RAD51B, DDB2
Column: mmc1.pdf-7-Target_gene; mmc3.pdf-33-Target_gene

Paper: PMC12432356
